Paper: PMC10585918
Gene lists read by software from the paper's tables and supplementary files (Rummagene). Names were converted to human gene symbols, whatever the organism studied; row order is not kept.

Column: 12885_2023_11457_MOESM2_ESM.docx-0-
Caption: ROS**1**  Additional file 2: Supplementary Table 1. ROS1 fusions among solid tumors. Supplementary Table 2. Fusion partners and ROS1 exons. Supplementary Table 3. Mean Junction read among tumor types. Supplementary Table 4. Co-occurring alterations in ROS1+ NSCLC. Supplementary Table 5. Distribution of PDL1 TPS score among ROS1+ NSCLC. Supplementary Table 6. Distribution of PDL1 TPS score among ROS1+ tumors
Genes (13): CD74, TJP1, TPM3, SDC4, SLC34A2, SLC12A2, LRIG3, EZR, RDX, ICAM1, ZCCHC8, SIK2, TBL1XR1
